Source: Rummagene, which extracts columns of genes from supplementary tables. Genes are given as human symbols even where the study used another organism, and not in the table's order.

Genes (572): ZDHHC8 PTPN23 EML1 RPTOR ZFP36L1 LDAF1 PUF60 NEK8 PLEC PNPO INPP5A DVL3 HK3 KDM2B MOSPD2 ZFC3H1 SLC4A2 NAP1L1 ARMC9 ZNF335 MARK2 TAF1D XPOT KANSL1 SLC8B1 MAD2L2 COIL SLC38A5 NFKBIZ IMPDH2 RALGAPA1 TSPAN7 CPLANE1 P4HA2 CD47 FHOD1 DHX34 RPL27A PPP2R3C FXR1 LZTR1 RECQL5 USP19 EGFL7 ARMC5 TINAGL1 ADCY4 GAPVD1 PSRC1 GEMIN6 DGKZ DEF6 CD22 PHF1 REEP4 GUCY1B1 COXFA4L3 LMF2 PRMT1 PRP4K DNPEP CABIN1 P3H1 C8G DCAF6 TCF25 ARID4B TLE1 GMNN ATG13 PPAN PLD4 THG1L UBAP2 INPP5B ANKRD11 UBR2 MTMR3 FNBP1L MLLT10 ZFP69B ZNHIT6 TIA1 PIK3R4 POLR3E PLPPR2 THOC5 PER1 RORC BRD1 ADSS2 TBL2 ZC3H3 FAM76A FBXO38 NUB1 DHTKD1 CHD8 ARID5A ANKFY1 AFTPH SGSM2 NAAA RCE1 CLK3 CEP43 FAN1 TFDP1 ABR GATA2 LAMB2 PPP1R18 WDR74 MED16 CHTOP EMSY CRTC2 PHYKPL SOS1 PFKFB4 CIAO1 TP53INP1 EIF4G1 PFKFB2 DBN1 CARMIL2 ARRDC1 NAA16 MTSS2 ZC3H11A ATG2A SLC37A3 PRSS53 PLEKHM1 UTP25 GTF2IRD1 MEF2D AGBL5 RASSF2 CEP104 CSRNP1 MED12 PTPN7 GDPD5 MAPK12 MCAT TUT4 SULT1C4 DOCK3 PIAS4 MARCHF7 HNRNPA2B1 KIF22 NELFE PPP1CB BIRC3 NSD1 CIRBP VPS26B BUB3 DNA2 VPS50 TPP2 EMC2 ADAM28 CELSR1 ANKS3 ITIH4 AGO3 TMEM205 ABCA3 MCOLN1 KIFC1 CARD9 OGFOD2 FCHSD2 PALB2 PIMREG PPP1CC TAF4 ZNF711 XRCC1 JAG1 ERMARD IPO4 ELL PDLIM7 HDDC3 SLX9 KANK2 MAU2 TMEM134 DDX11 FGFR1 SYDE1 PLD2 CLYBL PLEKHA5 SUN1 FSTL3 ZFAND2B ANKRD13B SKIC2 DENND4B ID2 IFT52 NKTR MED15 UBASH3B XPC DDIT3 MEAF6 ASL NR1D1 PLPPR3 NR2F1 DNAJA4 KDM6B HAUS5 LINS1 ADAMTSL2 TPM1 COG1 ZNF684 MIS18BP1 SNAI1 KDM5C ACTR8 ADCK2 TAOK2 SLTM MPHOSPH8 DDX51 BAHD1 MOGS PTGER4 LMNA AMIGO3 CDKN3 RBM4 HPS4 SFXN2 UBXN11 NDOR1 PPP2R5C ATG101 DXO KLHL22 ARHGAP18 FASTKD3 MUTYH CLCN7 ZNF250 BID STIL PIGA ODF2L CECR2 ZNF862 TAF2 CNOT10 VPS29 CREBZF PLEKHG3 ZNF638 RNF215 ABCA7 DTYMK UBA7 SETD9 CUTA STK10 C2CD5 BLTP3B XKR5 LPCAT4 CBX2 PAPLN TCN2 RASA3 SH2D3C TRAPPC14 SERPING1 ARAP2 PYGL RUNX2 MRTO4 ATOSB RPS6KC1 ADAM15 CHEK2 TTC17 RASSF7 NTHL1 MTIF2 SUMO1 CNPPD1 MYO9B ZFR GPS1 SPON2 SH2D6 CDC16 SCARF1 APOBEC3B CTDNEP1 TRPV2 SLC12A9 SAFB BCL2L11 EIF4A2 TPX2 MEX3D SREK1 AP1G2 CD163 ARRB2 UAP1 ABL2 ACP4 STK11IP TKFC SRSF10 DAB2 NBEAL2 CHD3 ADM ATXN2L ZNF235 SMC6 PBLD ICMT STRN4 FZR1 PRR12 RIPOR1 SAFB2 GPT2 CDKN1C ARRDC3 CHD1 HCK RABGGTB RBMX BMF BICD2 CD34 STK25 MBD4 UBTF ERCC3 PI4KA SUGP2 MAN2A2 PDE4B KHDC4 STAR PUM3 TRIP12 MTERF3 ZNF207 ALS2 GADD45A GTPBP1 NIPBL HGS DIDO1 SF3B3 HNRNPM GLS2 KMT5B DTX3 PLD3 CLDND1 ODF2 LUC7L COL16A1 WDR76 AMBRA1 EXOC2 ZNF445 PPP1R1B LRP10 IFT88 CASZ1 TUBGCP2 PGLYRP2 CTU2 FHIP2B TAF3 USP37 PODXL2 LDLR RBBP4 MCRS1 EIF4E2 RGS19 PPP1R13B SEMA6C CALU TIE1 ALDH3A2 RAB9A SNX13 ITPR3 YTHDF1 DCUN1D2 KANK3 ZSWIM8 VPS35L RSRC2 ASXL1 GIGYF1 STK26 CEP170 RB1CC1 LRCH4 ZNF771 MCF2L HEXB DDX42 SLC37A1 VPS41 ABCC5 SRSF7 SNRK MAST3 SRRM1 HOOK2 GGT5 FGFR4 ENTR1 GGN DZANK1 KANK1 SNRPN AASDH ATOSA SMG6 CEP68 ABLIM3 PMPCA ACAP2 GAK MGA GRK2 CLCC1 CSTPP1 KDM5B NUMA1 ATG7 NUBP2 MICAL1 METTL22 BRSK1 DDX39A OGFOD3 USHBP1 HNRNPK KLC4 GHDC RAD52 NUDT22 CSK DKKL1 PIGO CCDC120 HMGCR TRAF7 IDNK ZBTB35 ZNF512B PARP9 SERAC1 RNF4 SLC5A6 POLD2 COMMD4 INVS CPNE2 NQO2 DHX38 ADCY7 PMF1 OCIAD1 MBNL1 RFC4 PSMB10 RAPGEF3 LTN1 TFAP4 BSDC1 ODAD4 USO1 NLRC5 FLOT2 ADGRG5 CTSA EFCAB7 MCM4 AGFG2 CDC45 MADD MYO19 GEMIN8 STK38 PDE9A ARMCX2 GSTA4 CYB5R1 PTHLH RPUSD1 NONO GRIPAP1 HECTD3 HDAC10 ZC3H14 RNF44 TCIRG1 TRIM45 SLC15A4 VPS8 AMZ2 DNAJC18 TRAF3IP3 RARB RFX5 USP2 ARFIP2 MAP7D1 RESF1 PTPN5 TYK2 TJAP1 PLXNB2 SLC30A4 PEX5 COG6 SCAP CEP295 ADAM17 PRCP MEIOB ZNF606 CD37 NUP188 DOK1 ACSS1 NUDT16 ANGPTL7 SKA3 ABCC10 SF3B1 SNX1 FTSJ1 THAP7 RAD18 PRPF40B ADAMTSL4 NSD3 NR1H2 CSTF1 LRRC56 DHX15 CRY1 ZNF3 ZNF205 DOT1L AAGAB RTN4 METTL3 TBX1
Column: 40813_2021_226_MOESM5_ESM.xls-RI_ROT_JC-Unnamed_2
Caption: ROT) significant differential alternative splicing events were identified from 2,763 / 3,936 genes (Table **S5**)  Additional file 5: Table S5. The DSG analysis by rMATs

Genes (425): CKS1B DNM2 ZNF862 CARMIL1 MRNIP PLD3 BTBD8 DICER1 TPM1 HMG20A BBS4 POLN RP9 UBAP2 SECISBP2 AIF1L SUN1 PRRC2C TXNL4B SPEF2 TAB2 RNF19A CCL5 STRN3 RTTN CLK4 SMOX CPLANE1 PYROXD2 ATG10 MAEA TTLL5 VWA5A TLK1 ZNF655 CHEK2 HNRNPA2B1 DOCK3 STRADA BAZ2B NDUFAF5 OPA1 CTDSPL SH3YL1 HNRNPDL NEDD4L SLC7A7 PTBP3 USP54 WDPCP SORBS1 KCTD6 PLPPR2 LGALS8 IRAG2 CSPP1 WDR20 ZNF664 RHOBTB1 PPFIBP1 GYG2 GSTA2 DDHD1 STYXL1 AFDN PIK3CD IKZF2 SRPK2 MARK1 AMIGO3 HERC4 RTN4 REV1 ACBD4 C8B IAH1 MBNL3 MTX3 ARHGAP20 ARFIP1 TTC13 SMAP1 EPB41 ZFAND2A MMD SETD5 KIF13A AOPEP NMRAL1 ZMYND11 NR1H4 EBP CHLSN NAA16 PCNX1 PDCD1LG2 SOBP SPSB3 TRO VRK3 MAST3 RUSC1 TBC1D19 THRA CEP78 TRPC1 MECOM NDUFV2 FSD1L ACSF3 DOT1L HTT ACACA CALCRL LRRFIP2 MAP7D1 MORN2 CARF RFXANK TCAF1 TMOD1 TBC1D15 IMMP1L CENPE CYB561D1 PPIP5K2 NBR1 ABLIM2 TBX6 TASOR2 CHD3 MPHOSPH9 SREK1 G3BP2 TTF1 MCMDC2 CYLD CAPS2 ASCC1 OXNAD1 MKLN1 PPARG ASCC2 DIAPH3 ASH1L NDUFV3 SEMA6C MGRN1 ABI1 RFX3 HYCC1 RBM10 BICDL1 MBNL2 DENND1B KIF12 ZDHHC15 TP53BP1 IKZF1 AAGAB ELP2 TBL1XR1 NONO TRUB1 WSB1 GTF2I ARPP21 SPTAN1 CITED1 CEP128 WARS1 PAN3 RBMS2 CRACD SLC39A3 ADGRL1 GPRASP3 TRDMT1 MRTO4 SLIT2 ALOX5AP DCAF6 TK2 MINK1 MCF2L2 HK3 AKAP9 EFCC1 HNRNPR PLEC UBE2I APP RNF14 ILDR2 OSBPL9 WDR6 VEZF1 GNPTAB DNAH10 SLC25A14 BRD8 ACCS METTL4 ZNF638 NEXN WDR37 ANO4 NT5C2 SH3TC2 TRUB2 DDR1 CIRBP SLC9B2 UBR1 C18orf54 THUMPD2 SMAD2 POFUT3 SLC26A2 BRD1 FBXO25 BBX CA12 PDLIM7 PLEKHA4 SHLD2 EDAR KDM4B LRRC9 CLK1 MAN2C1 ENPP2 ZNF207 TMLHE ROBO2 ULK4 MARK3 TTC23 ZNF71 SLC9A7 SEC16A PLCB4 SLC5A10 TNK2 SBF1 MEIOB DUSP10 LSM1 KHK CCDC142 NBEA BACH1 TMEM74 COL4A5 KLHL24 TTC7B ABCA5 NFYC CDK9 CPEB1 GRK4 SNRK ADNP NOX4 MDM4 PIGN SLC35D4 PLEKHA7 NHLRC3 ROPN1L MIPOL1 INTS6L CSKMT B9D1 TTC21B MAP4K4 SCUBE3 PEX11G MAP3K3 ANO3 FAM228B OTUD3 TNPO3 ORC4 UBA7 FGGY H6PD CAMK1 LCORL ATP9B ZNF75D REXO2 SPATA6 NAB2 SH3BP2 CBFA2T3 PPIP5K1 RBM39 CUTA GLIPR1 NIPA2 CACNA2D1 TOPAZ1 ZNF185 DTX2 TRIM45 CACNA1D PICALM BCL9L SLC37A2 ATRNL1 NUDT7 SEC31A GPR173 EME2 CASD1 CFAP96 RFX1 EPB41L3 COQ10A SEC31B PPP2R5C TCF7 TP53INP2 SOX5 MYL6 SLK TNIP3 NFATC1 RBPJ BLTP1 BIN1 CA9 ABI3BP FN1 MEAF6 PAK3 AP2B1 ABHD1 ELF4 IL33 SIPA1L1 NKTR UBE2K MTMR14 DPCD ANKRD39 UST INO80E LYST TBX1 MINDY3 CHL1 MICAL3 MACF1 MTIF2 MBNL1 HFM1 GLT8D1 SUPT20H ANKRD42 ARHGAP32 EPS15L1 CECR2 PHACTR1 CYP39A1 NADK2 NDUFAF8 XRRA1 TMEM150A MTSS1 PBLD TRIP12 SMTN ST8SIA5 C9 DMTF1 STIM1 ARHGEF6 DZANK1 PEX1 DST ARHGAP17 LRRC73 ADGRG6 RRAGB RCCD1 RNF214 RFESD WNK2 CARM1 SOX6 ATXN2 GALNT13 CCDC81 ABCB7 SRSF5 STARD8 SEC24A GTF2IRD1 PAPSS2 NHSL1 CNTN3 SLC7A6 NF2 EFNA5 RNF185 EIF4E2 FAR2 MTFR1 MYSM1 RAB36 PRR5L PPHLN1 KIAA1217 AFG1L MARCHF7 AK1 PLD1 SLAIN1 MYO1B FBXO36 TOGARAM1 ANKRD11 MSL3
Column: 40813_2021_226_MOESM5_ESM.xls-SE_JConly-Unnamed_2
Caption: ROT) significant differential alternative splicing events were identified from 2,763 / 3,936 genes (Table **S5**)  Additional file 5: Table S5. The DSG analysis by rMATs

Genes (821): UBE3A NONO FN1 NFATC2IP SSH1 DAXX ORC4 INO80E SPTAN1 ZBTB35 SLC16A13 ZNF646 MACF1 PLEC ELMO2 RCSD1 GTF2I ATE1 NFATC4 FAM228B TNRC6C SEPTIN11 PER1 REV1 IWS1 BCL2L12 ZNF821 PPHLN1 EPB41 MECOM STAT1 DOCK3 APP SLC9A7 RBMS2 TTC23 PEX1 DAB2 STK4 HDIP1 AOPEP MTMR14 GLT8D1 DENND5B WSB1 PTBP3 ARVCF AAGAB LRRC9 TRPC1 RAB27A LRRFIP2 SLTM MEAF6 PHACTR1 SIRT4 TMEM8B AFG1L MEMO1 FCGRT ILRUN MTARC1 SF1 ACVR1 NECTIN3 COL6A3 CCSER2 SLC4A7 EHBP1 ASXL1 ZNF185 ATP9B CLOCK SLC24A1 GSTA2 AXIN2 CAPRIN2 RNF185 ZNF358 SCAF11 ZNF484 VCAN TRUB2 PIAS2 TRIP12 TOMM34 DUSP11 ASCC1 DDX17 LYST BCL9L KDM4B KDM6B GHDC PHF7 RBPJ XPO4 CLK4 FASTK ARHGAP32 MAN2C1 STYXL1 HPSE AP2B1 CDK9 SCUBE3 ZKSCAN7 ABLIM3 PIKFYVE CNOT2 FBXO36 TCF7 CPLANE1 SPOP MARK2 SETD5 CREBZF NIN TOM1L2 MYSM1 MSL3 PLA2G7 PAN3 ST3GAL2 TTC7B NDUFV2 DUSP10 BPTF CCNL1 MGRN1 ELP2 GRK4 CA9 SPEF2 STK16 WDR6 WDR31 TUB ZEB2 FBXW11 NBEA ZC3H14 MINDY3 USP40 ACOT13 TARS2 ARHGEF6 CYB561D1 C8B MYO1B NIPA2 CCDC25 ANGEL2 ZNF596 ZNF613 ACCS CSPP1 GNPTAB UBR1 NRBF2 POLN GRIA3 TASOR2 ZNF251 TBC1D15 PLCB4 SRRM2 GPR153 ARK2N TBC1D7 DICER1 CTNND1 ACOX1 ACP4 SH3BP4 PFKFB2 RCOR3 PISD CNOT4 IFI44L SLC37A1 NCK2 SBF1 IGDCC4 MINK1 ITGA10 THUMPD2 MTX3 PRKAA1 LHFPL2 SIAH1 CASD1 LSM1 OPA1 EZH2 RBM4 FARP2 TMUB2 CCDC92 CPNE1 DNAH10 GALNT13 HNRNPDL TCF7L2 SEC22A UBE2K SLC9D1 SEC16A HSPH1 ANKRD11 TTF1 ZNF655 LMF1 SMAP1 RFX1 ADNP TPM1 NEXN PPP1R18 FLT3LG OSBPL9 STARD8 COQ10A ZC3H11A FSD1L CFLAR PEX6 KIFC1 TBC1D19 ARFIP1 MAEA SRSF5 ARIH2 PACSIN3 NEDD4L ZNF664 PPRC1 LZTS2 ABLIM1 MTIF2 IKZF1 SLC5A10 PPP2R5C XRRA1 TOGARAM1 MARCHF7 EDAR ATXN7L1 PFKFB3 CHLSN EFNA5 NBR1 MADD SLC37A2 TRDMT1 TMEM68 CAPS2 ADAMTSL4 STAU1 RNF128 DHX30 BAZ2A DCAF6 MBD5 SAMD4A SECISBP2 PYROXD2 ST8SIA5 SLC7A6 BLTP3B SH3BP2 SRSF4 NASP MBTD1 CBFA2T3 ZNF140 ABI3BP SLK VSIG10 TRNAU1AP ARB2A PKM CNTN3 REXO2 CYP4V2 FAM13B SAC3D1 DPP9 PARP16 RAP1GDS1 NAGA MBD1 RASSF9 RBM12B RPAP1 ABCB7 ACSF3 HYCC2 NPY1R BMF PTK2 ANO3 EME2 ABLIM2 NIPSNAP3B TSC22D4 SH3YL1 ATXN2 ZNF649 UBE3B SGK1 MCU PCED1B RP9 HAUS6 NUDT7 MRTO4 CITED1 CARM1 CRACD ARHGAP21 PHKA2 ZNF207 EMSY MICAL3 PLPPR2 PALM LAPTM4B ATAD2B MCF2L2 B9D1 SEMA6C MAP3K3 CARMIL1 FXR1 NT5C2 CTSB CCDC62 SRGAP3 IFIT1 WNK2 USP4 CENPE CTDSPL CEP95 PRPF39 PRRC2C MBNL1 ZNF532 RPUSD3 STRN3 BRD1 SLC9B2 WDR74 ARPP21 PUS7L LETMD1 CAMK1 SOBP FUBP3 ZNF711 GPR173 NHSL1 SORBS2 SLC35D4 NFAT5 NADK2 PALM2AKAP2 ROPN1L MKKS SPATA6 PHF14 ZNF644 OXNAD1 RUNX2 ZDHHC15 BLTP1 MTERF1 KIAA1217 SAT1 PDLIM7 ENPP2 RHOT1 SVIL BACH1 KHK MTSS1 RAB36 CCDC150 PLEKHA4 BAHD1 YLPM1 TRIP4 ZNF638 TNK2 TCAF1 TMEM216 MORN2 PRR5L MBNL2 POU2AF3 TLK1 KLC4 MAST3 UBAP2 HEG1 NR1H4 TK2 MYL6 PCMTD1 CCDC50 BRD8 PAK3 AKAP9 ST6GAL1 UHRF2 SLC25A12 RTKN H6PD MALSU1 TTYH2 ADGRL1 C18orf54 HFM1 DPP8 CELF1 SMOX USP54 TRUB1 CA12 SPHK2 ABCA5 TTLL5 MMD VRK3 BICDL1 TP53BP1 YTHDF3 TRMT11 MAP4K4 GEMIN6 IRAG2 NUDT17 PLAGL2 FGFR2 RUSC2 ZFP92 SYNE3 NFIC SREK1 CDKL5 LDLRAD4 TNRC6A SIPA1L1 SMAD2 LCORL KIF12 VAPA STXBP3 IAH1 SANBR ELF4 MCMDC2 FAR2 STRADA DIP2C MRNIP CYLD ZNF326 TIE1 UBE3C EPS15L1 PLEKHA7 JAKMIP1 RNF214 CECR2 PREPL SOX6 PPIP5K2 RIMBP2 IL33 ALKBH7 PCNX1 MKLN1 WSCD1 CHGA ECT2 UBXN11 PITPNM2 SLC35G1 TEX10 ENDOV POLR3C THRA OXSM BBX CIPC TNIP3 RFESD GLIPR1 PTPN13 ATOSA COL6A5 PUM2 AKAP7 SPSB3 NFIB AHDC1 RNF14 HNRNPR HBS1L NAB2 CDC42BPA LRP8 TIA1 CSKMT TBC1D1 ACACA MARK1 SORBS1 FAM149B1 DRC10 PEX11G ZFAND2A RRP1B LGALS8 SLF1 ACLY CACNA2D1 MEIOB RHOBTB1 CARF PCM1 NDUFV3 ANO4 SEC61A2 SRPK2 SLIT2 DLG1 ADGRG6 NDUFAF8 PRR14L ALG13 TAB2 TMEM150A CCDC122 TMEM168 PPFIBP1 CCL5 CPSF7 BRPF1 RDH12 TANC1 ZDHHC4 MARCHF8 NFYC SP110 TYW3 TTC13 AIF1L SEC31B HEATR5A RESF1 MARK3 PLA2G4E ABHD14B VEZF1 PBLD IFT20 ABI1 ZNF263 TBX6 FBXO15 RFX3 ST3GAL3 SLC7A7 SRPK1 AFDN UBAP2L CEP170 CHL1 PICALM PGAM5 MBNL3 KANK2 IMMP1L DHX32 SEPTIN10 PHPT1 AMOT MTRR SLC39A3 FHOD3 LRRC73 UBE2E3 ZNF71 FGGY UBE2I SLC25A14 HTT LUC7L SLC2A10 PPIP5K1 TIRAP OBSL1 PHF8 PPARG RUFY3 UBQLN4 RRBP1 ADGRE5 PRRC2B KIF13A BANP LIMCH1 PDPK1 INTS6L RNF19A YPEL3 RRAGB ARHGAP20 SMG7 TNN PHF3 MPHOSPH9 FMR1 LDB2 ZMIZ1 PIGB DZANK1 ZMYND11 PLEKHA5 RNF123 NMRAL1 RGS12 HMCN1 AGAP3 PAM PLEKHG3 CAPN3 FAIM GABBR1 CYP11A1 WNK1 EPB41L3 SEC24A WAC MANEA AFAP1 CCDC142 NSMCE1 NAV1 GGNBP2 NAB1 DAG1 PGAP2 CALCRL LYSMD4 COL4A5 PLEKHB1 RUNX1T1 PAPSS2 PHC1 G3BP2 STIM1 SMNDC1 ALKBH8 CLK1 METTL25B TOPAZ1 BIN1 DPCD ELF2 BRD10 BMERB1 SPATS2L ABHD1 RUSC1 DNM2 KYAT3 DDR1 SLAIN1 SLC26A2 TMEM179B RBMX CIAO2A BBS4 TP53INP2 TRIM45 MRPL28 VWA5A ARID4B MIPOL1 TCF3 HNRNPA2B1 DST TLN2 SH3TC2 CFAP20DC GTF2IRD1 TTC21B ZNF75D ULK4 RTN4 ZFP30 DENND1B GPR137 NAA16 ICAM3 YBX3 TSC2 LMO7 EIF4E2 LYSMD3 CEP63 DHRS1 NKTR METTL8 PBX1 MOSPD3 TSSK4 ERBIN SUN1 QSER1 MDM4 CATSPER2 BAZ2B AK1 SEC31A CCHCR1 RGS19 HEMGN ASH1L SUPT20H PIK3CD EVI5L MTO1 RBM39 NF2 HMG20A NFATC1 SF3B1 MAPK9 SPATA6L CIRBP NRIP1 CCNC UPF3A UBA7 ACSM3 SMTN DDHD1 ANKRD10 CKS1B TNPO3 ALOX5AP FBXO25 RBM10 RCCD1 GRB14 EFCC1 ANKRD17 SNRK ROBO2 MPG EBP TBL1XR1 PLA2G6 TXNL4B LIN54 GNB1L LMO4 RRP8 EPB41L2 SPDYA ENTR1 MTNAP1 KIFC3 SH3GLB2 DIAPH3 ALKBH3 HNRNPAB MORN4 CCDC81 CUTA MAP7D1 SLC37A4 RFXANK WDR20 USP16 CFAP96 PLD3 CEP78 ZNF410 PDS5B UNC5CL BTBD8 DNAJB4 CAMK2G MAPKAP1 NDUFAF5 PBRM1 TAF2 WIPF2 C9 DEPDC1 GMNN ARHGAP17 CCDC66 MTFR1 NHLRC3 CDK12 TBX1 TRO YAF2 DCUN1D2 HERC4 GOLM2 THNSL1 WDR37 PDCD10
Column: 40813_2021_226_MOESM5_ESM.xls-SE_ROT_JC-Unnamed_2
Caption: ROT) significant differential alternative splicing events were identified from 2,763 / 3,936 genes (Table **S5**)  Additional file 5: Table S5. The DSG analysis by rMATs

Genes (162): SOX8 LIN9 RORC GPX3 GHR PNOC MMP3 VRK1 PAPPA2 BECN1 DNAJB6 RBP1 RELN GALP CXCL2 TXNRD1 CXCR4 NLRP9 CLOCK MMP24 ACE ACE2 ESR2 GDF5 RGS16 IGF1 SIRT1 PLA2G10 FSHR FGL2 DKK2 ZEB1 HSPA5 TDRP F13A1 ECM1 MMP7 MMP19 G6PD FAAH STXBP1 NR1H3 MMP28 FGF21 GPER1 ZBTB38 CCND2 NPAS2 AR GNRH1 NR0B1 CFTR PLAG1 PKD1 C4BPB PGR MTOR ARX MMP13 IRS1 QRFP CYP19A1 NPY1R EIF4H MAT2A NOTCH1 DIO3 ATRN INHBA PER2 RUNX3 C3 DLG1 TP53 NLRP8 PEG3 BMP15 HRAS MEF2C RBP2 SAFB BMPR1B MMP25 TRIM14 FGF2 VGF TENM1 INSL3 TNIP1 DDX25 TNF HCRTR1 PROKR2 HTT BMAL1 MMP16 PTGS2 STAT3 USP25 C4BPA NR3C1 CAPN1 CSF1 MMP23B DNMT1 KDM6A EGFR MMP14 VDR LPL CXCL12 RNLS PTGER2 KCNU1 ADIPOR2 ALPL ADAM33 NPFFR2 TP63 PREP CAST ESR1 TGFBR1 LTBP1 GDF9 PKD2 EMX2 MEST NR2F2 SELENOP OPRL1 PLK2 TP73 FMR1 PRND EPHX1 NR1H2 HEXB ZAR1 DGAT1 LIF STC1 ADGRL1 MMP15 AHR MMP11 TACR3 PDIA3 MMP17 CRCP FBXW7 SRGN THBS1 PRL STAT5A PPP1R9B UCHL1 CACNA1H MMP9 UBXN8 CDK4 LEPR
Column: 40813_2021_226_MOESM7_ESM.xls-DEGs_in_reproduction_genes-Table_S7_The_reproduction_related_genes_from_DEGs
Caption: The RNA-seq data from 162 genes involved in reproduction processes were listed in Table **S7**  Additional file 7: Table S7. DEGs and DSGs related with reproduction of pigs

Genes (42): CLOCK EGFR RORC MMP23B DLG1 LTBP1 HTT GHR NR1H2 PKD2 BECN1 HEXB ATRN ECM1 FMR1 BMAL1 MTOR NLRP9 LIN9 STAT5A SAFB NPAS2 UBXN8 BMPR1B ESR1 DNMT1 C4BPA STAT3 NPY1R MMP11 PKD1 ADGRL1 G6PD ADAM33 ALPL AR KDM6A IGF1 CYP19A1 USP25 TGFBR1 PGR
Column: 40813_2021_226_MOESM7_ESM.xls-DSGs_in_reproduction_genes-Unnamed_1
Caption: The RNA-seq data from 162 genes involved in reproduction processes were listed in Table **S7**  Additional file 7: Table S7. DEGs and DSGs related with reproduction of pigs

Paper: PMC8411529 (part 3 of 3)
